Paper: PMC6929103
Gene lists read by software from the paper's tables and supplementary files (Rummagene). Names were converted to human gene symbols, whatever the organism studied; row order is not kept.

Column: ijms-20-06098.nxml--Gene_Name
Caption: probably a driving force behind the observed negative correlation between lung and kidney cancer. **Table 1**  List of selected top 20 genes, which show distinctive differential expression behavior in lung and kidney cancerALDOBTFAP2BAZGP1PCPPM1HGGHFOXI1MYCNUCHL1TUBB2APPIFSPP1PFN2PDHA1CALCRLCDH5CAV2PMP22FHL1CAV1
Genes (20): ALDOB, AZGP1, CALCRL, CAV1, CAV2, CDH5, FHL1, FOXI1, GGH, MYCN, PC, PDHA1, PFN2, PMP22, PPIF, PPM1H, SPP1, TFAP2B, TUBB2A, UCHL1
